Source: Rummagene, which extracts columns of genes from supplementary tables. Genes are given as human symbols even where the study used another organism, and not in the table's order.

Genes (10): C3, C7, C5, PLAC8, C12orf57, C6, SUPT20H, C4A, C9, C2
Column: ao2c03651.nxml--Unnamed_0
Caption: the graphite sheet of the bare HBPE surface, glycine, and aspartic acid, respectively, and **Tables 2**  Fukui Functions for the Atoms of Graphite Sheet Using Mulliken Population AnalysisatomsC1C2C3C4C5C6C7C8C9C10C11C12C13C14C15C16

Paper: PMC9404491
